Paper: PMC12375031
Gene lists read by software from the paper's tables and supplementary files (Rummagene). Names were converted to human gene symbols, whatever the organism studied; row order is not kept.

Column: 41531_2025_Article_1113.nxml-Table_1-Molecular_targets
Genes (8): BDNF, FNDC5, GDF5, GDNF, PARK7, SIRT1, SIRT3, VEGFA
